Paper: PMC8303577
Gene lists read by software from the paper's tables and supplementary files (Rummagene). Names were converted to human gene symbols, whatever the organism studied; row order is not kept.

Column: ijerph-18-07231.nxml--Gene
Caption: initially found to be associated with disease was more significant than the SNP set (**Table 8**)  Sequence kernel association testing analysisCFAP74FRMD4BNAALADL2ACSL1CTNNA3PRCPZNF423LOC101927668KSR2
Genes (8): ACSL1 CFAP74 CTNNA3 FRMD4B KSR2 NAALADL2 PRCP ZNF423
